Gene lists read by software from the paper's tables and supplementary files (Rummagene). Names were converted to human gene symbols, whatever the organism studied; row order is not kept.

Genes (40): AARS1, AARS2, CARS1, CARS2, DARS1, DARS2, EARS2, EPRS1, FARS2, FARSA, FARSB, GATB, GATC, HARS1, HARS2, IARS1, IARS2, KARS1, LARS1, LARS2, MARS2, MTFMT, NARS1, NARS2, PARS2, PSTK, QRSL1, RARS1, RARS2, SARS2, SEPSECS, TARS1, TARS2, TARS3, VARS1, VARS2, WARS1, WARS2, YARS1, YARS2
Column: 41598_2019_39591_MOESM10_ESM.xlsx-tRNA-genes-symbol
Caption: showed significantly reduced cytoplasmic mRNA levels, were also decreased at the protein level (Table **S9**)  Table S9

Genes (44): AARS1, AARS2, CARS1, CARS2, DARS1, DARS2, EARS2, EPRS1, FARS2, FARSA, FARSB, GARS1, GATB, GATC, HARS1, HARS2, IARS1, IARS2, KARS1, LARS1, LARS2, MARS1, MARS2, MTFMT, NARS1, NARS2, PARS2, PSTK, QARS1, QRSL1, RARS1, RARS2, SARS1, SARS2, SEPSECS, TARS1, TARS2, TARS3, VARS1, VARS2, WARS1, WARS2, YARS1, YARS2
Column: 41598_2019_39591_MOESM10_ESM.xlsx-tRNA-genes-ensembl
Caption: showed significantly reduced cytoplasmic mRNA levels, were also decreased at the protein level (Table **S9**)  Table S9

Genes (381): ABCB7, ACAD10, ADA, ADSL, AGTPBP1, AGTRAP, AHCYL1, AKAP8L, AKT2, ALG9, ANAPC15, ANK1, ANKHD1, ANKRD42, APRT, APTX, ARF4, ARHGAP11A, ARNT, ASNS, ATP5MC2, ATP5PO, ATP7B, ATXN7L3, AUP1, B4GALT3, BABAM1, BAP1, BAZ2A, BAZ2B, BCLAF1, BCOR, BIRC5, BRD8, BRD9, BRPF3, BSDC1, CAMTA2, CAPRIN2, CAPZA2, CARS1, CASC3, CASP8, CC2D1B, CCAR1, CCDC136, CCS, CDADC1, CDC27, CDC37, CDCA7, CDK11A, CELF2, CENPV, CEP76, CEP97, CERS2, CHCHD10, CHD2, CHD4, CHFR, CIB1, CIRBP, CIZ1, CLASRP, CLDND1, CLK3, CNOT3, CNTROB, COMMD3, COMMD4, COMT, COPA, COPS3, CPNE1, CRTC2, CRYZL1, CSE1L, CTNNB1, CUX1, DCAF11, DCTN1, DDX41, DDX56, DHDDS, DHX29, DHX35, DLD, DNAJC21, DRC4, DYRK1A, EHMT1, EI24, EIF3B, EIF3I, EIF4A2, EIF4B, EIF4G1, ELAC1, EMC1, ENY2, EPB41, ERBB2, ERCC3, ERVK3-1, EXOSC9, FAM3A, FDXR, FMR1, FN1, FNBP1, FOXP4, FUBP1, GATD1, GCDH, GHDC, GIT2, GLYR1, GPHRB, GPS1, GPSM2, GTF2A2, GTF2H3, HCFC1, HDAC4, HIPK2, HLTF, HMG20B, HMGN1, HMGN5, HNRNPC, HNRNPH1, HNRNPR, HNRNPUL1, HOOK2, HOXB3, HSP90AB1, ICE2, IDH3A, IGF2BP2, IL15RA, IL33R, ILF3, ILK, IMMT, IMPDH1, INTS11, ISOC2, ISYNA1, ITGB1BP1, KAT5, KATNB1, KCTD9, KDM1A, KIF1B, KIF20B, KLC1, KLC2, LAPTM4B, LEF1, LETM2, LRBA, LTBP1, LYPLAL1, MAP2K7, MAPK14, MAPK9, MARCHF6, MBIP, MCM2, MECOM, MED6, MEF2C, METAP2, METTL15, METTL17, MGRN1, MIB2, MIEF1, MINK1, MIPOL1, MITF, MLST8, MMS19, MOV10, MPDU1, MRPL58, MRPS11, MSTO1, MTO1, MTRF1L, MUTYH, MYL6, NABP1, NACA, NAP1L4, NASP, NCAPH, NCOR2, NFYC, NOC2L, NOP16, NPEPPS, NR4A2, NUP214, NUP62, ODC1, ODF2, OFD1, PABIR2, PABPC1, PABPC1L, PAF1, PAM16, PARP2, PCBP2, PCGF3, PDAP1, PDCD2, PDHB, PEAK1, PFDN5, PHC3, PHF20L1, PHTF1, PICALM, PIF1, PIH1D1, PILRB, PKP4, POLD2, POLK, PPP1R21, PPP4C, PPP6R3, PQBP1, PRAME, PRKCSH, PRPF3, PRR13, PRRC2C, PSIP1, PSMA6, PSMC5, PSME2, PTBP1, PTBP2, PTOV1, PTPRH, PUM1, PUS7, PXN, QKI, RABGGTA, RALGAPB, RANBP10, RBBP7, RBM26, RBM33, RBM6, RBMX, RCCD1, RFC2, RIC8A, RMP64, RNF111, RNF216, RNF31, RPL15, RPL22L1, RPL27A, RPL3, RPLP0, RPS15, RPS15A, RPS2, RPS9, RSRC2, RSRP1, RTCA, SAAL1, SACM1L, SART3, SCAF11, SCYL1, SDAD1, SDF4, SEC14L1, SEC62, SEL1L, SEPTIN2, SEPTIN6, SERF2, SETD5, SETD6, SF1, SH2D3A, SKIC2, SKIC8, SLC35B1, SLC35H1, SLC37A3, SLC43A1, SLC43A3, SMARCA4, SMARCAD1, SMNDC1, SNX5, SP100, SRA1, SREK1, SRSF5, STAU1, STK36, STX10, SULT1A3, SULT1A4, SUPT20H, SUPT7L, TAF1A, TAF1C, TAF1D, TANGO2, TASOR, TCEA1, TCF20, TCF7L2, TEX2, THOC1, THOC2, TMEM214, TMEM41B, TMEM62, TMX2, TNIP1, TNNT1, TNPO2, TOE1, TOP3B, TPGS2, TPR, TPT1, TRAPPC2L, TRIM33, TRIM37, TRIM66, TRIQK, TRMT10B, TRMT2A, TRMT44, TSGA10, TSLIG1, TUT4, UBR5, UROD, USP19, USP39, USP48, UXS1, WASHC4, WDR26, WDR45B, WDR48, WDR75, WDTC1, WHAMM, WSB1, XPO5, XRCC3, YY1AP1, ZBTB17, ZBTB49, ZC3H11A, ZMYND8, ZNF124, ZNF195, ZNF286A, ZNF346, ZNF561, ZNF76, ZUP1
Column: 41598_2019_39591_MOESM5_ESM.xlsx-A3SS-geneName
Caption: Table S4

Genes (381): ABCB7, ACAD10, ADA, ADSL, AGTPBP1, AGTRAP, AHCYL1, AKAP8L, AKT2, ALG9, ANAPC15, ANK1, ANKHD1, ANKRD42, APRT, APTX, ARF4, ARHGAP11A, ARNT, ASNS, ATP5MC2, ATP5PO, ATP7B, ATXN7L3, AUP1, B4GALT3, BABAM1, BAP1, BAZ2A, BAZ2B, BCLAF1, BCOR, BIRC5, BRD8, BRD9, BRPF3, BSDC1, CAMTA2, CAPRIN2, CAPZA2, CARS1, CASC3, CASP8, CC2D1B, CCAR1, CCDC136, CCS, CDADC1, CDC27, CDC37, CDCA7, CDK11A, CELF2, CENPV, CEP76, CEP97, CERS2, CHCHD10, CHD2, CHD4, CHFR, CIB1, CIRBP, CIZ1, CLASRP, CLDND1, CLK3, CNOT3, CNTROB, COMMD3, COMMD4, COMT, COPA, COPS3, CPNE1, CRTC2, CRYZL1, CSE1L, CTNNB1, CUX1, DCAF11, DCTN1, DDX41, DDX56, DHDDS, DHX29, DHX35, DLD, DNAJC21, DRC4, DYRK1A, EHMT1, EI24, EIF3B, EIF3I, EIF4A2, EIF4B, EIF4G1, ELAC1, EMC1, ENY2, EPB41, ERBB2, ERCC3, ERVK3-1, EXOSC9, FAM3A, FDXR, FMR1, FN1, FNBP1, FOXP4, FUBP1, GATD1, GCDH, GHDC, GIT2, GLYR1, GPHRB, GPS1, GPSM2, GTF2A2, GTF2H3, HCFC1, HDAC4, HIPK2, HLTF, HMG20B, HMGN1, HMGN5, HNRNPC, HNRNPH1, HNRNPR, HNRNPUL1, HOOK2, HOXB3, HSP90AB1, ICE2, IDH3A, IGF2BP2, IL15RA, IL33R, ILF3, ILK, IMMT, IMPDH1, INTS11, ISOC2, ISYNA1, ITGB1BP1, KAT5, KATNB1, KCTD9, KDM1A, KIF1B, KIF20B, KLC1, KLC2, LAPTM4B, LEF1, LETM2, LRBA, LTBP1, LYPLAL1, MAP2K7, MAPK14, MAPK9, MARCHF6, MBIP, MCM2, MECOM, MED6, MEF2C, METAP2, METTL15, METTL17, MGRN1, MIB2, MIEF1, MINK1, MIPOL1, MITF, MLST8, MMS19, MOV10, MPDU1, MRPL58, MRPS11, MSTO1, MTO1, MTRF1L, MUTYH, MYL6, NABP1, NACA, NAP1L4, NASP, NCAPH, NCOR2, NFYC, NOC2L, NOP16, NPEPPS, NR4A2, NUP214, NUP62, ODC1, ODF2, OFD1, PABIR2, PABPC1, PABPC1L, PAF1, PAM16, PARP2, PCBP2, PCGF3, PDAP1, PDCD2, PDHB, PEAK1, PFDN5, PHC3, PHF20L1, PHTF1, PICALM, PIF1, PIH1D1, PILRB, PKP4, POLD2, POLK, PPP1R21, PPP4C, PPP6R3, PQBP1, PRAME, PRKCSH, PRPF3, PRR13, PRRC2C, PSIP1, PSMA6, PSMC5, PSME2, PTBP1, PTBP2, PTOV1, PTPRH, PUM1, PUS7, PXN, QKI, RABGGTA, RALGAPB, RANBP10, RBBP7, RBM26, RBM33, RBM6, RBMX, RCCD1, RFC2, RIC8A, RMP64, RNF111, RNF216, RNF31, RPL15, RPL22L1, RPL27A, RPL3, RPLP0, RPS15, RPS15A, RPS2, RPS9, RSRC2, RSRP1, RTCA, SAAL1, SACM1L, SART3, SCAF11, SCYL1, SDAD1, SDF4, SEC14L1, SEC62, SEL1L, SEPTIN6, SERF2, SETD5, SETD6, SF1, SH2D3A, SKIC2, SKIC8, SLC35B1, SLC35H1, SLC37A3, SLC43A1, SLC43A3, SMARCA4, SMARCAD1, SMNDC1, SNX5, SP100, SRA1, SREK1, SRSF5, STAU1, STK36, STX10, SULT1A3, SULT1A4, SUPT20H, SUPT7L, TAF1A, TAF1C, TAF1D, TANGO2, TASOR, TBC1D7, TCEA1, TCF20, TCF7L2, TEX2, THOC1, THOC2, TMEM214, TMEM41B, TMEM62, TMX2, TNIP1, TNNT1, TNPO2, TOE1, TOP3B, TPGS2, TPR, TPT1, TRAPPC2L, TRIM33, TRIM37, TRIM66, TRIQK, TRMT10B, TRMT2A, TRMT44, TSGA10, TSLIG1, TUT4, UBR5, UROD, USP19, USP39, USP48, UXS1, WASHC4, WDR26, WDR45B, WDR48, WDR75, WDTC1, WHAMM, WSB1, XPO5, XRCC3, YY1AP1, ZBTB17, ZBTB49, ZC3H11A, ZMYND8, ZNF124, ZNF195, ZNF286A, ZNF346, ZNF561, ZNF76, ZUP1
Column: 41598_2019_39591_MOESM5_ESM.xlsx-A3SS-symbol
Caption: Table S4

Genes (347): ACAD9, ACTG1, ACTL6A, ACTR6, ADD1, AFG2B, AFTPH, AKAP8L, AKT2, ANK1, APOC1, ARFIP1, ARL6IP4, ATF7, ATP13A2, ATP5MC1, ATP5PO, ATPSCKMT, ATXN2, ATXN2L, AURKA, BANP, BCL2L1, BCLAF3, BLOC1S6, BRCA1, BUD23, BZW1, C12orf57, C19orf47, CABIN1, CANX, CASP3, CCDC120, CCNL1, CDC42SE1, CDK11A, CDK11B, CDK16, CDK5RAP3, CELF2, CENPC, CENPW, CEP131, CHCHD7, CHD8, CHLSN, CHTF18, CIZ1, CLK3, CLK4, CLN6, CLTC, CMTR1, CNOT8, COMMD4, COX4I1, COX7A2, CPS1, CRK, CSPP1, CTIF, CXXC1, CYB5R5, CYREN, DCTN1, DDX51, DECR2, DNAJC11, DPP3, DUS1L, DVL1, DYNC2I1, ECSIT, EEF2K, EIF2B5, EIF4B, ENTPD4, EOLA1, EPB41L2, ERBIN, ETF1, EZH2, FAAP100, FAM185A, FAM193A, FAM91A1, FBXO38, FCF1, FECH, FHIP1B, FIBP, FIP1L1, FNTA, FXR2, GAPVD1, GDAP1, GGA2, GMPPA, GNAS, GOLGB1, GON4L, GTF2H2C, HAUS1, HMGN1, HMGN2, HMGN3, HNRNPH1, HNRNPH3, HNRNPM, HPS1, HPS5, IFT81, IFTAP, IKBKB, IL4I1, ILKAP, IMMT, INTS6L, ITFG1, KAT2A, KAT6B, KLC1, KMT2A, LCLAT1, LDAH, LETMD1, LIG1, LONP1, LSM1, MAD2L2, MADD, MAGEA2, MAN2A2, MAP4K4, MAPK12, MAT2B, MATCAP1, MED15, METTL23, MGME1, MIA2, MKNK1, MRPL21, MRPL42, MRPL55, MRRF, MSTO1, MTA3, MTERF1, MTO1, MUTYH, MYB, MYL6, NAA10, NADK, NAP1L1, NBPF14, NBPF9, NCBP3, NDUFA10, NDUFAF7, NDUFB8, NDUFS1, NFS1, NFU1, NKAPD1, NLRP2, NMRAL1, NOC2L, NOP56, NPIPA1, NPRL2, NSD3, NT5C, NUB1, NUBP2, NUCB2, NUDT4, OCIAD1, ODF2, OS9, OTUD5, PABPC1, PABPC4, PACRGL, PARP14, PARP6, PCMT1, PDCD6, PDXDC1, PFKM, PHB1, PHPT1, PIGH, PIH1D1, PILRB, PNPLA4, POLL, POLR2F, POLR3H, POP5, POTEE, POTEF, PPIA, PPIH, PPP1R12A, PRC1, PRDX1, PRKCSH, PRMT1, PRMT7, PSMA4, PSMC3IP, PSMD6, PTGES3, RAB11FIP1, RALGDS, RAP1B, RAP1GDS1, RB1CC1, RBM5, RCC1, RECQL4, RFX5, RHOC, RMND5B, RNASEK, RNF146, RNF220, RPL12, RPL17, RPL3, RPL30, RPL35A, RPL7L1, RPLP0, RPP25L, RPS12, RPS19, RPS2, RPS25, RPSA, RRM1, RRP1, RSRC1, RTEL1, RWDD2B, SCN9A, SEC31A, SELENOF, SGO1, SH2B1, SKP1, SLC25A17, SLC25A37, SLC39A11, SLTM, SMARCAL1, SMARCB1, SMC4, SMG7, SNRNP70, SPATA22, SREBF1, SRSF5, SSBP4, SSR3, ST7, STAG3, STK25, STX16, STXBP2, SUMF2, SUV39H2, TAFAZZIN, TAOK3, TAX1BP1, TFG, TFRC, THAP5, THNSL1, THRB, THUMPD2, TIA1, TLE3, TMCO6, TMEM126B, TMEM128, TMEM175, TMEM208, TMEM68, TMEM9, TMEM94, TOP6BL, TRA2A, TRAPPC6B, TRMT10B, TRMT11, TRMT2B, TRNT1, TSLIG1, TSTD2, TTC19, TTC31, TTC8, TTLL3, U2AF2, U2SURP, UBE2J2, UBE2V1, UBL5, ULK3, UNC45A, UNKL, UPF1, UQCRH, USF1, USP48, USP8, VAMP7, VEGFA, VPS28, VPS29, WDR26, WDR4, WDR73, WDR83, WIPI2, YY1AP1, ZBED11, ZC3H11A, ZFAND1, ZKSCAN8, ZMAT2, ZMYND8, ZNF160, ZNF232, ZNF276, ZNF384, ZNF559, ZNF559-ZNF177, ZNF695, ZNF821, ZSCAN26, ZSCAN9, ZSWIM8
Column: 41598_2019_39591_MOESM5_ESM.xlsx-A5SS-geneName
Caption: Table S4

Genes (348): ACAD9, ACTG1, ACTL6A, ACTR6, ADD1, AFG2B, AFTPH, AKAP8L, AKT2, ANK1, APOC1, ARFIP1, ARL6IP4, ATF7, ATP13A2, ATP5MC1, ATP5PO, ATPSCKMT, ATXN2, ATXN2L, AURKA, BANP, BCL2L1, BCLAF3, BLOC1S6, BRCA1, BUD23, BZW1, C12orf57, C19orf47, CABIN1, CANX, CASP3, CCDC120, CCNL1, CDC42SE1, CDK11A, CDK11B, CDK16, CDK5RAP3, CELF2, CENPC, CENPW, CEP131, CHCHD7, CHD8, CHLSN, CHTF18, CIZ1, CLK3, CLK4, CLN6, CLTC, CMTR1, CNOT8, COMMD4, COX4I1, COX7A2, CPS1, CRK, CSPP1, CTIF, CXXC1, CYB5R5, CYREN, DCTN1, DDX51, DECR2, DNAJC11, DPP3, DUS1L, DVL1, DYNC2I1, ECSIT, EEF2K, EIF2B5, EIF4B, ENTPD4, EOLA1, EPB41L2, ERBIN, ETF1, EZH2, FAAP100, FAM185A, FAM193A, FAM91A1, FBXO38, FCF1, FECH, FHIP1B, FIBP, FIP1L1, FNTA, FXR2, GAPVD1, GDAP1, GGA2, GMPPA, GNAS, GOLGB1, GON4L, GTF2H2C, HAUS1, HMGN1, HMGN2, HMGN3, HNRNPH1, HNRNPH3, HNRNPM, HPS1, HPS5, IFT81, IFTAP, IKBKB, IL4I1, ILKAP, IMMT, INTS6L, ITFG1, KAT2A, KAT6B, KLC1, KMT2A, LCLAT1, LDAH, LETMD1, LIG1, LONP1, LSM1, MAD2L2, MADD, MAGEA2, MAN2A2, MAP4K4, MAPK12, MAT2B, MATCAP1, MED15, METTL23, MGME1, MIA2, MKNK1, MRPL21, MRPL42, MRPL55, MRRF, MSTO1, MTA3, MTERF1, MTO1, MUTYH, MYB, MYL6, NAA10, NADK, NAP1L1, NBPF14, NBPF9, NCBP3, NDUFA10, NDUFAF7, NDUFB8, NDUFS1, NFS1, NFU1, NKAPD1, NLRP2, NMRAL1, NOC2L, NOP56, NPIPA1, NPRL2, NSD3, NT5C, NUB1, NUBP2, NUCB2, NUDT4, OCIAD1, ODF2, OS9, OTUD5, PABPC1, PABPC4, PACRGL, PARP14, PARP6, PCMT1, PDCD6, PDXDC1, PFKM, PHB1, PHPT1, PIGH, PIH1D1, PILRB, PNPLA4, POLL, POLR2F, POLR2J3, POLR3H, POP5, POTEE, POTEF, PPIA, PPIH, PPP1R12A, PRC1, PRDX1, PRKCSH, PRMT1, PRMT7, PSMA4, PSMC3IP, PSMD6, PTGES3, RAB11FIP1, RALGDS, RAP1B, RAP1GDS1, RB1CC1, RBM5, RCC1, RECQL4, RFX5, RHOC, RMND5B, RNASEK, RNF146, RNF220, RPL12, RPL17, RPL3, RPL30, RPL35A, RPL7L1, RPLP0, RPP25L, RPS12, RPS19, RPS2, RPS25, RPSA, RRM1, RRP1, RSRC1, RTEL1, RWDD2B, SCN9A, SEC31A, SELENOF, SGO1, SH2B1, SKP1, SLC25A17, SLC25A37, SLC39A11, SLTM, SMARCAL1, SMARCB1, SMC4, SMG7, SNRNP70, SPATA22, SREBF1, SRSF5, SSBP4, SSR3, ST7, STAG3, STK25, STX16, STXBP2, SUMF2, SUV39H2, TAOK3, TAX1BP1, TBC1D7, TFG, TFRC, THAP5, THNSL1, THRB, THUMPD2, TIA1, TLE3, TMCO6, TMEM126B, TMEM128, TMEM175, TMEM208, TMEM68, TMEM9, TMEM94, TOP6BL, TRA2A, TRAPPC6B, TRMT10B, TRMT11, TRMT2B, TRNT1, TSLIG1, TSTD2, TTC19, TTC31, TTC8, TTLL3, U2AF2, U2SURP, UBE2J2, UBE2V1, UBL5, ULK3, UNC45A, UNKL, UPF1, UQCRH, USF1, USP48, USP8, VAMP7, VEGFA, VPS28, VPS29, WDR26, WDR4, WDR73, WDR83, WIPI2, YY1AP1, ZBED11, ZC3H11A, ZFAND1, ZKSCAN8, ZMAT2, ZMYND8, ZNF160, ZNF232, ZNF276, ZNF384, ZNF559, ZNF559-ZNF177, ZNF695, ZNF821, ZSCAN26, ZSCAN9, ZSWIM8
Column: 41598_2019_39591_MOESM5_ESM.xlsx-A5SS-symbol
Caption: Table S4

Genes (234): ABCD4, ABHD18, ACAA1, ACADM, ACTN4, ADAM15, ADSL, ALKBH3, AMBRA1, AMDHD2, ANKRD54, ANKRD6, ANXA4, AP3S2, ARHGAP9, ARIH2, ASCC2, ATE1, ATF2, ATG13, ATG4B, ATXN3, B4GALT4, BABAM2, BACH2, BCAS3, BCL2L11, BTN2A2, C2CD5, C6orf52, CANT1, CAPRIN2, CCM2, CCND3, CDK10, CDK4, CEP162, CKLF, CKLF-CMTM1, CNOT2, COLEC11, CPSF7, CREM, CS, CTDP1, CYBC1, CYRIB, DCTN2, DDX46, DDX52, DEF8, DHDDS, DIAPH3, DLST, DMTF1, DNAH14, DOCK6, DOCK9, DPM1, DYNC1LI2, EEF2KMT, ELMOD3, ELOVL1, ELP2, EPB41L1, EPB41L2, EXOC7, EXOSC9, FAM184A, FAM193A, FANCA, FGD4, FGGY, FLACC1, FRMD8, FXR1, FYN, GAPVD1, GIGYF2, GIT2, GLMN, GPATCH2L, GPATCH8, GTF2H3, GTPBP10, GUSB, GYPB, HARS1, HAT1, HAUS1, HLCS, HMGN1, HMOX2, HNRNPC, IKZF3, INPP1, IP6K2, IQCK, IRAK1, KIAA0753, KIF9, KIFC3, KLHDC4, KRIT1, LDLR, LETMD1, LINS1, MAEA, MAP4K4, MAPK9, MAPKAP1, MBD1, MEF2D, MELK, MFF, MPDU1, MPV17, MRPL48, MTA1, MTMR1, MTMR2, MUC1, MYB, MYL6, N4BP2L2, NAE1, NASP, NBPF12, NDUFA5, NFYC, NLRP2, NPRL3, NQO1, NSRP1, NUBP1, NUMA1, ODAD4, OPA1, PACRGL, PDE4DIP, PFDN5, PIK3CB, PKM, PLOD1, PMS1, PPFIA1, PPIL3, PRMT2, QRICH2, RAB28, RAB5B, RAD17, RALY, RANBP3, RAP1B, RBM23, RBM39, RBMS2, RCSD1, RELA, RELCH, RHOH, RMC1, RPAIN, RPS2, SAMD11, SEC22C, SEC31A, SELENBP1, SEPTIN2, SERGEF, SFXN2, SIPA1L1, SLC35B2, SLC39A14, SMARCE1, SOAT1, SORBS1, SPATS2, SPOP, SRSF11, SS18, STAU2, STX16, SUMF2, SUN1, SYNJ2BP-COX16, TBC1D15, TBC1D5, TCF7L2, TFPI, TFRC, TMEM116, TMEM126B, TOM1L1, TPM1, TPM3, TPTE, TRDMT1, TRIM5, TRIT1, TRMT10B, TSEN15, TTBK2, TTC3, TTC8, TXNRD1, U2AF1, UBE2F, UBE2V1, UBE3A, UEVLD, UGP2, USP10, VEGFA, VEZT, VPS13B, VPS26A, WARS1, WASF1, WASHC3, WDR19, WDR41, ZFAND2B, ZFYVE27, ZNF322, ZNF383, ZNF521, ZNF821, ZNG1A, ZNG1C, ZNG1E, ZNG1F, ZSWIM7
Column: 41598_2019_39591_MOESM5_ESM.xlsx-MXE-geneName
Caption: Table S4

Genes (233): ABCD4, ABHD18, ACAA1, ACADM, ACTN4, ADAM15, ADSL, ALKBH3, AMBRA1, AMDHD2, ANKRD54, ANKRD6, ANXA4, AP3S2, ARHGAP9, ARIH2, ASCC2, ATE1, ATF2, ATG13, ATG4B, ATXN3, B4GALT4, BABAM2, BACH2, BCAS3, BCL2L11, BTN2A2, C2CD5, C6orf52, CANT1, CAPRIN2, CCM2, CCND3, CDK10, CDK4, CEP162, CKLF, CKLF-CMTM1, CNOT2, COLEC11, CPSF7, CREM, CS, CTDP1, CYBC1, CYRIB, DCTN2, DDX46, DDX52, DEF8, DHDDS, DIAPH3, DLST, DMTF1, DNAH14, DOCK6, DOCK9, DPM1, DYNC1LI2, EEF2KMT, ELMOD3, ELOVL1, ELP2, EPB41L1, EPB41L2, EXOC7, EXOSC9, FAM184A, FAM193A, FANCA, FGD4, FGGY, FLACC1, FRMD8, FXR1, FYN, GAPVD1, GIGYF2, GIT2, GLMN, GPATCH2L, GPATCH8, GTF2H3, GTPBP10, GUSB, GYPB, HARS1, HAT1, HAUS1, HLCS, HMGN1, HMOX2, HNRNPC, IKZF3, INPP1, IP6K2, IQCK, IRAK1, KIAA0753, KIF9, KIFC3, KLHDC4, KLHL23, KRIT1, LDLR, LETMD1, LINS1, MAEA, MAP4K4, MAPK9, MAPKAP1, MBD1, MEF2D, MELK, MFF, MPDU1, MPV17, MRPL48, MTA1, MTMR1, MTMR2, MUC1, MYB, MYL6, N4BP2L2, NAE1, NASP, NBPF12, NDUFA5, NFYC, NLRP2, NPRL3, NQO1, NSRP1, NUBP1, NUMA1, ODAD4, OPA1, PACRGL, PDE4DIP, PFDN5, PIK3CB, PKM, PLOD1, PMS1, PPFIA1, PPIL3, PRMT2, QRICH2, RAB28, RAB5B, RAD17, RALY, RANBP3, RAP1B, RBM23, RBM39, RBMS2, RCSD1, RELA, RELCH, RHOH, RMC1, RPAIN, RPS2, SAMD11, SEC22C, SEC31A, SELENBP1, SERGEF, SFXN2, SIPA1L1, SLC35B2, SLC39A14, SMARCE1, SOAT1, SORBS1, SPATS2, SPOP, SRSF11, SS18, STAU2, STX16, SUMF2, SUN1, SYNJ2BP-COX16, TBC1D15, TBC1D5, TCF7L2, TFPI, TFRC, TMEM116, TMEM126B, TOM1L1, TPM1, TPM3, TPTE, TRDMT1, TRIM5, TRIT1, TRMT10B, TSEN15, TTBK2, TTC3, TTC8, TXNRD1, U2AF1, UBE2F, UBE2V1, UBE3A, UEVLD, UGP2, USP10, VEGFA, VEZT, VPS13B, VPS26A, WARS1, WASF1, WASHC3, WDR19, WDR41, ZFAND2B, ZFYVE27, ZNF322, ZNF383, ZNF521, ZNF821, ZNG1A, ZNG1E, ZNG1F, ZSWIM7
Column: 41598_2019_39591_MOESM5_ESM.xlsx-MXE-symbol
Caption: Table S4

Paper: PMC6390101 (part 1 of 6)
